Paper: PMC10726557
Source: Rummagene, which extracts columns of genes from supplementary tables. Genes are given as human symbols even where the study used another organism, and not in the table's order.

Column: 41021_2023_Article_295.nxml--Protein
Caption: involved in DDR and repair, multiple proteins associated with different functions were quantified (Table **2**)  The abundance of each DNA damage response and repair protein in EPC2-hTERT cellsMDC1RPA153BP1XRCC5XRCC6RAD51
Genes (5): ATM, RAD50, MRE11, H2AX, ATR

Column: 41021_2023_Article_295.nxml--Protein_1
Genes (5): XRCC6, MDC1, XRCC5, RPA1, RAD51
